Paper: PMC7706702
Gene lists read by software from the paper's tables and supplementary files (Rummagene). Names were converted to human gene symbols, whatever the organism studied; row order is not kept.

Column: supp_gad.340281.120_Supplemental_Table_S15.xlsm-MotifEnrichment_McPeaks_80genes-category
Caption: Supplemental Material
Genes (415): ALX3, ARNT, ASCL1, ATF4, ATF7, BACH2, BARHL2, BARX1, BATF, BATF3, BCL6B, BHLHE22, BHLHE23, BHLHE40, BHLHE41, BSX, CDX1, CDX2, CEBPA, CEBPB, CEBPD, CEBPE, CEBPG, CENPB, CLOCK, CREB1, CREB3, CREB3L1, CTCF, CTCFL, CUX1, CUX2, DBP, DLX6, DMRT3, DUX4, DUXA, E2F1, E2F2, E2F3, E2F4, E2F6, E2F7, E2F8, EBF1, EGR1, EGR2, EGR3, EGR4, EHF, ELF1, ELF3, ELF4, ELF5, ELK1, ELK3, ELK4, EMX1, EMX2, EN1, EN2, EOMES, ERF, ERG, ESR1, ESR2, ESRRB, ESX1, ETS1, ETV1, ETV2, ETV3, ETV4, ETV5, ETV6, EVX1, EVX2, FEV, FIGLA, FLI1, FOS, FOSB, FOSL1, FOSL2, FOXA1, FOXB1, FOXC1, FOXC2, FOXD1, FOXD2, FOXF2, FOXG1, FOXH1, FOXI1, FOXK1, FOXK2, FOXL1, FOXO3, FOXO4, FOXO6, FOXP1, FOXP2, FOXP3, GATA1, GATA2, GATA3, GATA5, GATA6, GBX1, GBX2, GCM1, GCM2, GLI2, GLIS1, GLIS2, GLIS3, GMEB2, GRHL1, GRHL2, GSC, GSC2, GSX1, GSX2, HES5, HES7, HESX1, HEY1, HEY2, HIC2, HIF1A, HINFP, HLF, HLTF, HMBOX1, HNF1A, HNF1B, HNF4G, HOXA10, HOXA13, HOXA2, HOXA5, HOXB13, HOXB2, HOXB3, HOXC10, HOXC11, HOXC12, HOXC13, HOXD11, HOXD12, HOXD13, HSF1, HSF2, HSF4, ID4, INSM1, IRF1, IRF2, IRF3, IRF4, IRF5, IRF7, IRF8, IRF9, ISL2, ISX, JDP2, JUN, JUNB, JUND, KLF13, KLF14, KLF16, KLF4, KLF5, KLF9, LBX1, LBX2, LEF1, LHX2, LHX6, LHX9, LIN54, LMX1A, LMX1B, MAF, MAFF, MAFG, MAFK, MAX, MEF2A, MEF2B, MEF2C, MEF2D, MEIS1, MEIS2, MEIS3, MEOX1, MEOX2, MGA, MITF, MIXL1, MLX, MLXIPL, MNT, MNX1, MSC, MSX1, MSX2, MTF1, MXI1, MYB, MYBL1, MYBL2, MYC, MYCN, MYF6, MZF1, NEUROD1, NEUROD2, NEUROG2, NFAT5, NFATC1, NFATC2, NFATC3, NFE2, NFIA, NFIC, NFIL3, NFIX, NFKB1, NFKB2, NFYA, NFYB, NHLH1, NKX2-3, NKX2-8, NKX3-2, NKX6-1, NKX6-2, NOTO, NR1H2, NR1H4, NR2C2, NR2F1, NR2F2, NR3C1, NR3C2, NR4A1, NR4A2, NRF1, NRL, OLIG1, OLIG2, OLIG3, ONECUT1, ONECUT2, ONECUT3, OTX1, OTX2, PAX1, PAX3, PAX4, PAX5, PAX7, PAX9, PBX1, PBX2, PBX3, PDX1, PHOX2A, PITX3, PKNOX1, PKNOX2, PLAG1, POU1F1, POU2F1, POU2F2, POU3F1, POU3F2, POU3F3, POU3F4, POU4F1, POU4F2, POU4F3, POU5F1, POU5F1B, POU6F1, POU6F2, PPARA, PPARG, PRDM1, PROP1, PROX1, PRRX1, RARA, RAX, RAX2, RBPJ, REL, RELA, RELB, REST, RFX2, RFX3, RFX4, RFX5, RHOXF1, RORA, RORB, RORC, RREB1, RUNX1, RUNX2, RUNX3, RXRA, RXRB, RXRG, SCRT1, SCRT2, SHOX, SIX1, SIX2, SMAD2, SMAD3, SNAI2, SOX10, SOX13, SOX15, SOX21, SOX4, SOX8, SOX9, SP1, SP2, SP3, SP4, SP8, SPDEF, SPI1, SPIB, SPIC, SREBF1, SREBF2, SRF, SRY, STAT1, STAT3, TAL1, TBP, TBR1, TBX1, TBX15, TBX19, TBX2, TBX20, TBX21, TBX4, TBX5, TCF3, TCF4, TCF7L1, TCF7L2, TEAD1, TEAD2, TEAD3, TEAD4, TEF, TFAP2A, TFAP2B, TFAP2C, TFAP4, TFCP2, TFDP1, TFE3, TFEB, TFEC, TGIF1, TGIF2, THAP1, TP53, TP63, TP73, TWIST1, UNCX, USF1, USF2, VAX1, VAX2, VDR, VENTX, VSX1, VSX2, XBP1, YY1, YY2, ZBED1, ZBTB18, ZBTB33, ZBTB7A, ZBTB7B, ZBTB7C, ZEB1, ZIC1, ZIC3, ZIC4, ZNF143, ZNF24, ZNF263, ZNF282, ZNF354C, ZNF384, ZNF410, ZNF740, ZSCAN4

Column: supp_gad.340281.120_Supplemental_Table_S13.xlsm-WilcoxGeneSetTest_MSC_minus_MC-Name; supp_gad.340281.120_Supplemental_Table_S14.xlsm-Up_DifferentiatingMcSCProgeny-motifNames; supp_gad.340281.120_Supplemental_Table_S14.xlsm-Up_qMcSC-motifNames
Caption: Supplemental Material
Genes (406): ALX3, ASCL1, ATF4, ATF7, BACH2, BARHL2, BARX1, BATF3, BCL6B, BHLHE22, BHLHE23, BHLHE40, BHLHE41, BSX, CDX1, CDX2, CEBPA, CEBPB, CEBPD, CEBPE, CEBPG, CENPB, CLOCK, CREB1, CREB3, CREB3L1, CTCF, CTCFL, CUX1, CUX2, DBP, DLX6, DMRT3, DUX4, DUXA, E2F1, E2F2, E2F3, E2F4, E2F6, E2F7, E2F8, EBF1, EGR1, EGR2, EGR3, EGR4, EHF, ELF1, ELF3, ELF4, ELF5, ELK1, ELK3, ELK4, EMX1, EMX2, EN1, EN2, EOMES, ERF, ERG, ESR1, ESR2, ESRRB, ESX1, ETS1, ETV1, ETV2, ETV3, ETV4, ETV5, ETV6, EVX1, EVX2, FEV, FIGLA, FLI1, FOS, FOSL1, FOSL2, FOXA1, FOXB1, FOXC1, FOXC2, FOXD1, FOXD2, FOXF2, FOXG1, FOXH1, FOXI1, FOXK1, FOXK2, FOXL1, FOXO3, FOXO4, FOXO6, FOXP1, FOXP2, FOXP3, GATA2, GATA3, GATA5, GATA6, GBX1, GBX2, GCM1, GCM2, GLI2, GLIS1, GLIS2, GLIS3, GMEB2, GRHL1, GRHL2, GSC, GSC2, GSX1, GSX2, HES5, HES7, HESX1, HEY1, HEY2, HIC2, HIF1A, HINFP, HLF, HLTF, HMBOX1, HNF1A, HNF1B, HNF4G, HOXA10, HOXA13, HOXA2, HOXA5, HOXB13, HOXB2, HOXB3, HOXC10, HOXC11, HOXC12, HOXC13, HOXD11, HOXD12, HOXD13, HSF1, HSF2, HSF4, ID4, INSM1, IRF1, IRF2, IRF3, IRF4, IRF5, IRF7, IRF8, IRF9, ISL2, ISX, JDP2, JUN, JUNB, JUND, KLF13, KLF14, KLF16, KLF4, KLF5, KLF9, LBX1, LBX2, LEF1, LHX2, LHX6, LHX9, LIN54, LMX1A, LMX1B, MAFF, MAFG, MAFK, MAX, MEF2A, MEF2B, MEF2C, MEF2D, MEIS1, MEIS2, MEIS3, MEOX1, MEOX2, MGA, MITF, MIXL1, MLX, MLXIPL, MNT, MNX1, MSC, MSX1, MSX2, MTF1, MXI1, MYB, MYBL1, MYBL2, MYC, MYCN, MYF6, MZF1, NEUROD1, NEUROD2, NEUROG2, NFAT5, NFATC1, NFATC2, NFATC3, NFE2, NFIA, NFIC, NFIL3, NFIX, NFKB1, NFKB2, NFYA, NFYB, NHLH1, NKX2-3, NKX2-8, NKX3-2, NKX6-1, NKX6-2, NOTO, NR1H4, NR2C2, NR2F1, NR2F2, NR3C1, NR3C2, NR4A1, NR4A2, NRF1, NRL, OLIG1, OLIG2, OLIG3, ONECUT1, ONECUT2, ONECUT3, OTX1, OTX2, PAX1, PAX3, PAX4, PAX5, PAX7, PAX9, PBX1, PBX2, PBX3, PDX1, PHOX2A, PITX3, PKNOX1, PKNOX2, PLAG1, POU1F1, POU2F1, POU2F2, POU3F1, POU3F2, POU3F3, POU3F4, POU4F1, POU4F2, POU4F3, POU5F1, POU5F1B, POU6F1, POU6F2, PPARG, PRDM1, PROP1, PROX1, PRRX1, RARA, RAX, RAX2, RBPJ, REL, RELA, RELB, REST, RFX2, RFX3, RFX4, RFX5, RHOXF1, RORA, RORB, RORC, RREB1, RUNX1, RUNX2, RUNX3, RXRB, RXRG, SCRT1, SCRT2, SHOX, SIX1, SIX2, SMAD3, SNAI2, SOX10, SOX13, SOX15, SOX21, SOX4, SOX8, SOX9, SP1, SP2, SP3, SP4, SP8, SPDEF, SPI1, SPIB, SPIC, SREBF1, SREBF2, SRF, SRY, STAT1, STAT3, TBP, TBR1, TBX1, TBX15, TBX19, TBX2, TBX20, TBX21, TBX4, TBX5, TBXT, TCF3, TCF4, TCF7L1, TCF7L2, TEAD1, TEAD2, TEAD3, TEAD4, TEF, TFAP2A, TFAP2B, TFAP2C, TFAP4, TFCP2, TFDP1, TFE3, TFEB, TFEC, TGIF1, TGIF2, THAP1, TP53, TP63, TP73, TWIST1, UNCX, USF1, USF2, VAX1, VAX2, VDR, VENTX, VSX1, VSX2, XBP1, YY1, YY2, ZBED1, ZBTB18, ZBTB33, ZBTB7A, ZBTB7B, ZBTB7C, ZEB1, ZIC1, ZIC3, ZIC4, ZNF143, ZNF24, ZNF263, ZNF282, ZNF354C, ZNF384, ZNF410, ZNF740, ZSCAN4
